Paper: PMC7744012 (part 3 of 5)
Gene lists read by software from the paper's tables and supplementary files (Rummagene). Names were converted to human gene symbols, whatever the organism studied; row order is not kept.

Column: mmc4.xlsx-Table_3_1_DEG_COVID_vs_Healthy-CD8_T_cells_Differentially_expressed_genes_between_healthy_and_COVID-19_patients
Genes (1322): CXCR4, IMPDH2, MACF1, FGFR1OP2, ADGRG1, SRRM1, TCEAL8, STAT4, RNF19A, COX7B, ESYT1, ZBTB38, RAB14, MRPL47, MAT2B, CRYBG1, MKRN1, LTB, SMIM10L1, KMT2E, PTPN1, RBM22, CSTA, S100A6, UBAC1, CDC42SE1, RAB11A, WTAP, FAM89B, NIPSNAP2, SMNDC1, CALM1, SPTAN1, RBMX, SEC62, SMG1, RASSF1, FLNA, S100A4, SOD2, PRR13, ARID2, RNF149, LAMTOR5, NFKB1, CTSS, UBA52, VDAC1, C6orf62, ATP5F1A, SLC25A24, ARHGAP45, YTHDC1, DNAJB14, SATB1, GNL3, PKM, DMAC1, ZDHHC12, FCER1G, SRSF2, ZNF331, CD44, PIM3, SLC2A4RG, RAB22A, VAV3, MAP2K2, MTPN, RGCC, PHF11, CRCP, IL2RB, PCIF1, C1orf162, CALR, PIBF1, PCSK7, CNOT1, IFITM1, CREBZF, PCBP2, ATP5MC3, WAC, UQCRQ, SRP19, RTRAF, EEF2, NPM3, RASA2, KTN1, FAM133B, EMP3, PURA, SPPL2A, PSMB7, LBR, TRA2B, SLF2, SYNE1, TMBIM6, VIM, NDUFB6, HLA-A, ERGIC3, VPS4A, PTPN11, ATP5MK, USP25, RETREG2, ERBIN, NUCLEOLIN, ERLEC1, MCRIP1, STK38, DUS1L, DDIT4, SYF2, TRPM7, ICE1, ARID1B, RAB8B, ARL8A, FBXW7, PABPC1, XRN1, ATP5PO, APOL2, CHMP4B, BZW1, RGS19, CHMP7, MRFAP1L1, MBNL1, FXR1, RASGRP2, USP15, LY6E, RNASET2, DENR, ALOX5AP, SELENOK, SF3B5, DNAJB1, IDS, PLEK, FCRL6, STAT3, HSP90AB1, ERG28, LSM12, HSP90B1, KLRB1, PPIB, ABHD17A, CHCHD2, CHP1, BAX, EMB, TMEM242, STAU1, GADD45B, SEC14L1, ANXA1, DCP2, TXNIP, PPP4R3A, NECAP1, SYTL1, SENP5, CYLD, IRF7, RNF213, PSMD12, EIF4E3, SRSF5, TIAL1, CD69, PUM3, BUD23, SNW1, FAM76B, DNAJC21, GPATCH11, EHMT1, TMEM238, AHNAK, SRRM2, HIF1A, SRSF9, PRKCSH, OPTN, SFXN1, OGT, BHLHE40, FAM111A, RGS10, CALM2, UBE2S, SAMD3, WASHC3, SNRPD2, BCL10, TBC1D10C, EPS15, XRN2, MED4, COX4I1, PABPN1, HSPA5, STK26, GNAS, DDX5, EIF3M, CLPTM1L, SNRPF, NSA2, CDC73, JAML, UBE2D2, VPS51, LPCAT1, CCDC88C, PRDM1, TFDP2, NUB1, ATP5MG, CTNNB1, AGTPBP1, RABGAP1L, TMOD3, ADGRE5, MIA2, H1-10, SMARCC2, PPP2R5C, EIF4A1, TNFAIP3, PNRC2, OSTF1, KIF2A, USP33, CX3CR1, IFI16, PITPNC1, COX7A2, RAB21, DDX24, FCGR3A, BRAF, U2SURP, SRGN, PSMA2, PLCL2, ELF2, ANP32E, ARPP19, TPM3, ARFGEF1, MCUB, TMEM222, EHD1, HNRNPU, LST1, PRXL2C, ACAP2, SRPK1, ATP11B, TMEM50A, MMP24OS, CDC14A, NOP53, EIF3D, ITCH, UIMC1, KIN, MRPL51, BRD1, TYMP, RAP2C, DOCK8, SRSF7, DYNC1LI1, ZNF644, EIF5A, SMPD1, DUSP1, PGGT1B, IQGAP2, STAG2, HERC2, NUCKS1, CEBPD, SS18L2, PASK, GZMH, RACK1, ZFP36L2, PPHLN1, CCL3L1, HERPUD2, SLC39A10, UBR2, USP34, PPP2R2A, SH2D2A, RBM39, COXFA4, SELENOM, CDC42, PHF10, ARHGAP15, GPR171, COPS9, FOXJ3, ATP5F1D, MYC, VPS26A, MAPK1IP1L, ARAP2, OST4, WWP1, TMEM256, MX1, CDKN2D, CCDC82, CD14, KCMF1, ANXA2R, HNRNPC, SYNE2, SLFN5, JPT1, RBM17, NDUFS4, RSL1D1, PTEN, LCP1, IAH1, LSM8, MDM4, EIF3I, DOCK2, SPAG9, TTC38, TMSB10, MKKS, TENT5C, PPP1R10, ATXN2L, BTF3, SNU13, QKI, PMF1, RPLP2, TSPO, SDF2L1, VEZF1, EVL, SH3GLB1, CSK, ZC3H15, SETD5, PDIA6, BIN1, YPEL3, EZR, JUND, FLI1, PIK3IP1, AKT1, UQCRHL, PPP2R2B, ATP5F1C, TRAPPC10, TBCC, METTL9, SAMSN1, ZNHIT1, ACIN1, CTDNEP1, SSR4, SARAF, OXA1L, EEF1B2, EIF3H, GRB2, CSNK1G2, SH3BP1, NDUFA13, CAST, APRT, ARL4C, ARL5A, TARS3, PRKACB, TSPAN32, ARL6IP4, SLFN12L, GADD45GIP1, CHD8, NDUFB9, KIFAP3, ATP5PD, R3HDM2, EIF3L, HP1BP3, PICALM, IER2, CD3G, APOL3, LYZ, PTP4A2, FNBP4, PHACTR2, RESF1, HPF1, CCL5, TLE5, HOPX, ATF7IP2, APPL1, NACA2, RSRP1, SMIM26, SFPQ, PPP4R2, NAXE, ZNF451, PDCD10, RBM38, MDM2, SERBP1, CORO1A, PPP1CB, ETS1, CA5B, S100A10, ORMDL1, FOXP1, IRF9, TIMM13, DNAJA2, ST8SIA4, G3BP2, SKIC8, PREX1, LDHB, DAZAP1, ARL6IP1, PIP4P1, RIT1, CTSC, YWHAB, DGKZ, PPID, DHRS7, NCF1, BCL2, NCK2, PIP4K2A, SBDS, GNB1, UBALD2, RPLP0, CST3, UQCR10, GPBP1, G2E3, GAPDH, ETNK1, ZDHHC2, CCL4, DOCK11, PPP3CC, PBXIP1, GZMM, SMAP1, ANKRD36B, PPP3CA, SAMHD1, HEBP2, HERPUD1, MESD, NAP1L1, SSR2, ATF7IP, DEK, EIF3F, ENO1, HIPK1, CPT1A, CSGALNACT2, UBE2R2, TSC22D3, PFDN5, ATP5F1E, LUC7L3, ACTB, GPCPD1, RNMT, GBP1, SLTM, EIF1AY, FRYL, TMPO, PTGER2, THOC7, LYRM4, BOD1L1, LEPROTL1, ABCF1, PRKCB, TIPIN, RPSA, GNPTAB, ARGLU1, ARF1, HNRNPD, NDUFAF8, UBL5, NRDC, PFDN4, TMEM258, PRDM2, MICOS13, HINT1, TNRC6B, SUSD3, YBEY, SLC25A36, GOSR1, WASHC1, LRRC75A, RHOA, PPP2R2D, HDIP1, PATL2, RTF2, CCSER2, EIF3E, CTCF, ACTN4, CITED2, GSTO1, SELENOH, CST7, FGFBP2, EEF1G, JUN, DUSP2, ITGB1, TBX21, COPS2, KLF6, GTF2H5, CUTA, ILF3, ZEB2, ANXA2, JAK1, SQOR, CFDP1, LTA4H, IRF1, RBM8A, UBC, NASP, AFF4, HNRNPF, CLTB, RBMS1, EIF4B, S100A11, CTSD, ZBTB1, GLRX, PTMS, LPGAT1, NOP10, SNX6, ARIH2, ATP5IF1, TLK1, CCNK, RGS2, SNRPE, CD46, NR3C1, POLR2L, PYCR2, YWHAQ, MBP, IQGAP1, GNA13, SURF4, GZMB, BUB3, MRPL33, XRCC6, AP1G1, MANF, PARP8, UCP2, UXT, GLRX5, CNOT9, ACAA2, EDF1, C1orf21, SAT1, ZNHIT3, IKZF3, H1-4, PTPRC, VEGFB, COX6B1, YWHAZ, RUNX3, RBM6, CSKMT, TOMM5, CD7, SELL, DIAPH2, NBEAL1, ANKLE2, INTS11, DTX3L, POLR2G, GIMAP1, STK24, FCGRT, STMP1, AKAP13, C1orf174, SYTL3, PAK2, TRMT112, RAD50, TIGIT, ARF5, SKAP1, UBE2E3, ATXN1, ARPC3, ISCA1, TMEM170A, RIOK3, NPC2, CCNH, GBP5, PNRC1, PDE4D, DIAPH1, ARMH1, DUSP5, FAM107B, ATP5MC2, BCAP29, HOOK3, UTP23, ATP5PB, HLA-DRB1, RAB5C, FYN, MT1E, COX5B, OXLD1, SF1, STN1, SYAP1, TAF7, DDX21, H3-3B, RPLP1, S100A8, CLIP1, UCHL5, TCEA1, SMARCD1, APOL6, CCL3, PAG1, FBXW11, HSP90AA1, TUT4, TRIP12, RNASEH2B, TECR, NDUFS8, CYP20A1, RPA3, ASXL1, PARP9, NKG7, SLC38A2, DRAP1, DDX3X, RRP36, ARL6IP5, PAXX, C19orf12, CENPX, ESF1, UBXN1, NUP50, DDX6, SELENOS, TXNL4A, DIP2A, CKLF, ALDOA, VPS13C, ARCN1, ACBD3, NSMCE3, SRRT, UQCRH, OTULIN, CYRIB, SDHC, RAC2, ACTN1, CD81, RFLNB, PPP2R5E, MED28, THUMPD1, NFU1, PSMB3, JAK3, SEL1L, SOD1, TRA2A, TNFSF12, ANAPC11, YME1L1, LAPTM5, SERTAD1, TMIGD2, ITGAL, UBE2V1, PPP2R5A, PSMD1, ARPC5L, PSAP, WHAMM, TMEM160, KMT2A, MXD4, ADAM17, HLA-DPA1, NHP2, ZBTB7A, MBD2, HNRNPA1L2, THRAP3, COPE, RBX1, ZDHHC20, YWHAE, MDFIC, GIMAP4, NPTN, ZMAT2, COX14, TUBA1B, RASSF3, MAZ, LEF1, TMSB4X, PTAR1, CNOT2, APBB1IP, PRP4K, SLC25A6, CNOT4, OASL, CEMIP2, COX20, EIF2AK2, CALCOCO2, REL, NPM1, TAF10, GSK3B, PPM1G, SEM1, HNRNPDL, CYTH1, PSME1, PRDX5, EEF1D, LDLRAP1, NCBP3, PPP1R15A, HBS1L, TOB1, COG3, ATF4, COX6C, GPR174, HNRNPAB, NDUFA11, UBE2M, TGFB1, EPSTI1, DNM1L, CCR7, TIPRL, KMT2C, BRD7, DAP3, FTL, HSBP1, LMO4, NCOR2, TOR1AIP2, SPCS3, SHFL, ICAM3, PPP6R3, ANKRD11, COMMD6, MALT1, UBLCP1, UBE2N, F2R, MRPL55, SH3KBP1, STAT2, GLTP, EGLN2, ANKRD13D, HNRNPL, GNAI2, PPP4R3B, PCGF5, USF2, TNIP2, FTH1, BRD4, HEXD, S1PR4, MT2A, CTBP1, HNRNPA0, MNDA, PSMA4, ANKRD49, ELOB, ADD1, S100A12, SP3, MXRA7, ERICH1, CD3E, NOSIP, GRAP2, CDC42SE2, PFDN1, EEF1A1, SH3BGRL3, CHD3, MRPS33, GMFG, HLA-DRB5, PYCARD, DSTN, AIF1, ACAT1, KPNA4, CD55, SYNRG, MYBL1, RSBN1, TMEM147, ATP5MC1, CD320, KLF3, TLE4, NBDY, JTB, RNF115, HNRNPA1, EVI2A, ZC3HAV1, PMAIP1, TIMP1, RBBP4, PAFAH1B1, CHRAC1, PMPCB, KDELR1, NSD3, BCL7C, PAN3, CEP78, LYST, C19orf53, SRSF10, SPON2, PKN2, GLS, RAP2B, FOS, WASF2, SETD3, ADSL, PPP1R14B, NHSL2, PTGDR, KRAS, CD27, TMC8, TMEM14B, BROX, ROCK1, ZNF292, SUPT4H1, JOSD1, PIK3R1, EIF3J, ARPC4, FBL, DNAJA1, CAPN2, USP28, CUL5, COX7C, NFKBIA, CDK5RAP3, C14orf119, THAP12, HSPD1, CD52, C1QBP, MIER1, TOMM7, HNRNPH2, ENSA, M6PR, PTPN2, PRDX1, HMGN2, SSNA1, BLTP1, PRR5, PAXBP1, C1orf56, PHF3, SRSF8, GABARAPL1, CSNK1A1, ASCC3, SELENOW, UBN1, BEX3, IL16, MYL6, HERC5, OGA, YPEL5, IL7R, TRAPPC6A, TUBA1A, SLC25A3, ADNP, RFC1, DBF4, C1GALT1, TBL1XR1, RAB1B, NSF, PSMD8, NSMCE1, VPS13A, ALYREF, GATAD2A, XBP1, TMX4, SMCHD1, RB1, MAP4, PLSCR1, ABI3, BABAM2, LSM3, ERO1A, SEC22B, LAMTOR4, CD74, TARS1, AP3B1, ETF1, TALDO1, CISD3, RAP1GDS1, TGOLN2, GABPB1, XAF1, OAZ1, ARHGDIB, UBE2G2, IGBP1, TKT, ZFX, TMED4, GPS2, TRIM22, SENP6, TRAPPC2, MOB1A, VSIR, TUBGCP2, MAL, HSPB1, SMAP2, CAPNS1, USP12, CCDC92, DNAJC3, GIMAP2, NDUFS7, RPAP2, CEP95, ROMO1, CCND2, SAMD9, RGPD5, N4BP2L2, MYSM1, ITGA4, ACTG1, CTSW, TENT2, AEBP2, HLA-B, ZC3H7A, PJA2, SERPINB6, REEP5, RBM23, ZRANB2, KLRD1, CDV3, NOP56, DNAJC1, MX2, ATP5PF, FOSB, NIN, GNLY, RAP1B, KAT7, SAR1B, ATP5ME, GNG2, GPX4, BRWD1, HSD17B11, SH3YL1, RAB5IF, EPC1, NDUFS6, RBBP6, STK17A, GSDMD, PLAC8, CSNK1G3, NFKBIZ, PNISR, DR1, SERTAD3, SP100, ARLN, DYNLT3, GPR183, KLHDC3, NDUFB7, AP2S1, CAPZA1, TOX4, ZFC3H1, DPM1, GPX1, ESD, BIRC6, HAUS3, ATP6V0B, HIKESHI, SELENOT, CNBP, STIM2, GLIPR2, ZNF652, UTRN, DYRK1A, SAR1A, PTPRA, CDK17, IST1, CMC1, BDP1, SMARCA2, EPB41, NCOA1, SMARCA5, HLA-DRA, DERL2, GIGYF1, POLR2A, ZNF326, DOK2, B4GALT1, COX11, C16orf54, ELOC, UFD1, LAG3, NAP1L4, STK17B, ORAI1, IFRD1, GPRIN3, MTLN, IMP3, CHORDC1, PCMTD1, ZNF90, FYB1, N4BP1, ZNF480, NDUFB1, CD63, PGP, RO60, EIF3G, EIF4A2, PPT1, TM9SF3, RC3H1, TYROBP, TMBIM1, ZMYM5, CEBPB, MIF, BTG3, DYNLL1, GRK2, MAPKAP1, CD99, PPA1, MAP1LC3B, IKZF1, AKIRIN1, H2AZ2, MAPK1, STAT1, ABRACL, STUB1, HDGF, KANSL1, RAMAC, RNF181, SLIRP, CTSA, LRRFIP1, FBXO6, LLGL2, SSBP4, IRAK4, SP140L, MCPH1, PDIA3, EFHD2, TPM4, FCMR, PDAP1, TPT1, ABT1, AP2B1, CYBC1, BRK1, CLINT1, NDUFS5, SET, CLK1, POLE3, HUS1, TMEM120B, H3-3A, WDR43, RIPOR2, RBM33, PITPNB, TESC, GTF2B, NCOA7, S100A9, SMC5, NDUFB11, ELP2, PRDX6, CYBA, CCDC25, METTL26, PPIA, NGLY1, IL2RG, MED10, URI1, CREBRF, SLAIN2, C12orf75, FLT3LG, VPS4B, DDX39B, SSBP1, RBM3, PDS5B, GSPT1, KDM2A, PSMB10, TCF25, RAB18, RNF7, TRIR, TRAF3IP3, EML4, COMMD2, ARPC2, TLN1, KARS1, REX1BD, CGGBP1, AKT3, NDUFB3, TSPYL2, CHMP4A, AMD1, CHD1, IFI44L, SOCS1, UQCR11, APOBEC3C, HNRNPH1, CD8A, SLCO3A1, EXOSC6, SDR39U1, PTBP3, UQCRC2, EVI2B, CDK13, HSD17B10, SPCS2, LPXN, ATXN7L3B, MRPS18B, PRF1, SUZ12, TSR2, UVRAG, ATP5MJ, TIMM8B, BTG2, FCN1, PTGES3, CIRBP, TULP4, TXNL1, TMED5, DAD1, ICAM2, COX7A2L, CLIC1, COQ10B, LCOR, KLF13, REST, MYCBP2, ID2, MECP2, TZMP1, YY1, CEBPZ, ZNF106, RAP1GAP2, ATP5MF, SINHCAF, CARD16, ATP5F1B, CDK5RAP2, TUBA1C, CFAP97, SLC20A1, IFITM3, LRCH4, UBB, TUT7, SERPINB9, PPA2, DHX29, CD8B, PA2G4, CFL1, SELENOF, SQSTM1, ERN1, BCL11B, POLR2J3, UQCRB, SP110, PDCD4, KLF2, GBP2, C12orf57, PPP1R18, LBH, STMN3

Column: mmc4.xlsx-Table_3_1_DEG_COVID_vs_Healthy-CD14_cells_Differentially_expressed_genes_between_healthy_and_COVID-19_patients
Genes (1242): ALYREF, ELOC, RBM39, SIRAL2, CAST, NUFIP2, UQCRFS1, BCAP31, PTP4A2, NDUFB2, LIPA, LAMTOR5, SEC22B, TUBA1B, EIF1, HNRNPA1L2, RIN2, EIF3K, ILF3, UBALD2, NAPRT, APOBEC3G, UQCRC2, CEBPD, TPM4, TBC1D22A, NSD3, SETD3, FPR1, LPGAT1, ABTB1, FBXW7, TMED4, MAP2K2, TRAPPC10, CNOT9, ATP13A3, CCNDBP1, SLC8A1, VPS13C, ROGDI, TMEM258, EIF4A1, FUOM, HP1BP3, RPLP1, GADD45GIP1, SYTL1, ZNHIT1, JMJD1C, MRPL51, TMEM176B, NFKBIZ, PPFIA1, STK17B, GOLIM4, MTSS1, PSMD13, OXA1L, SHOC2, NDUFA13, SYAP1, ARGLU1, PPP1R14B, PTTG1IP, EIF4G3, PLEC, ZFPM1, COQ7, NBEAL1, EML4, PCBP1, IFITM3, DYSF, CTSS, C16orf54, CTSL, PIM3, CHMP4B, SCO2, STAT1, PFDN5, CUTA, NBDY, RPLP0, ZNF326, PLPBP, ATAD2B, CD82, UIMC1, BUD31, LITAF, FCGR2A, RNMT, ITGA4, PADI4, RTRAF, RACK1, NACA2, HSPE1, CTSD, FAM89B, LTB, NPC2, IFI30, NACA, ERC1, PSENEN, GDI2, TUBB, MARK3, PPBP, ZCCHC2, F13A1, OTULINL, EEF1B2, ABHD5, TAF10, PHACTR2, SORL1, UBE2D1, HSPA1A, MX2, RAMAC, NAXE, DYNLL1, MICU1, PSMB1, H1-10, NOP53, EGLN2, DDX18, CCL3, ZNF480, YBX1, ALDOA, SH3BGRL3, CLEC2B, EPSTI1, IMP3, ACSL1, LST1, SAT1, TGFBI, THAP12, MTPN, GET3, EIF1AY, LDLR, OXLD1, NUCLEOLIN, HHEX, HIKESHI, FOSB, CD55, FAM162A, CD4, ATP5MGL, ATXN2L, RASSF5, IFIT3, CLEC4E, CHD2, HLA-DRB5, C12orf57, TLK2, RNF181, WDR83OS, NAIP, TIPARP, PLEK, ADGRE5, DYRK1A, RTN3, NSF, LFNG, ATP5PD, MIA2, TULP4, EIF2AK2, MED13L, SRRM1, ANXA2, RBMX, TTC7A, TMX4, KIF22, ERBIN, GYPC, MACF1, SMG1, TPRKB, SRGN, S100A6, FYB1, SOD1, EIF4A2, SRSF10, PSMD1, FOXP1, CYTH1, MRPL54, NBPF19, HDAC9, CIRBP, RAB20, PARP14, S100A9, IFI6, VMP1, USF2, CD81, TMEM59, UPF2, BCL10, STAT2, GLIPR2, ATP5IF1, FKBP5, TM9SF3, FGL2, EGR1, RETREG2, SNRPN, ISG20, LAMTOR2, UQCR10, CAP1, VPS4A, ARMH1, SMIM29, MRPL47, SNRPC, BTF3, IDH3B, USP34, FBXO9, CAPNS1, NDUFB6, MAML2, MAFG, RB1, DNAJC3, C1orf56, ATXN1, AP2M1, HMGN2, OAZ1, CALM2, HERC5, PSMD12, S1PR4, CD37, TUBA4A, GIMAP2, FGD2, NDUFS4, LRMDA, MIER1, PF4, ZC3H11A, SDHB, RBBP6, TUT7, CNOT4, JPT1, SOD2, CCDC88A, POLR1D, SLC38A2, IFNGR2, RBM47, IL16, ABCF1, ALDH1A1, PPP1R15B, SIPA1L1, CACNA2D3, SNRPD2, HTT, KMT2E, KLF4, MCUB, RPLP2, MXD4, PAK2, COX14, FERMT3, CCNI, KRT10, TLN1, CUX1, POLR2J3, CCT3, AAK1, S100A8, SELENOW, LGALS3, NDUFB11, SUPT6H, C1orf162, CFP, IL10RA, HRH2, MED4, DOCK8, MSRB1, MS4A6A, CD300LF, COX6B1, SLC25A36, CHMP4A, SLC25A6, ERP29, PET100, MEF2A, ATP5MC3, IFI44, UBE2S, COPS9, SUPT4H1, GMFG, LRRFIP1, COX4I1, MVP, AP1G1, SMIM30, CORO1A, FRYL, APEX1, EVI2A, ASAH1, IMPA2, GPSM3, ANAPC11, FNDC3B, ATP5PF, CDC42SE1, SRRM2, ZNF787, STK38, BUB3, OSBPL11, SPTLC1, SMIM7, CYBA, NDUFA2, LEPROTL1, LGALS1, TRA2B, RAB14, LAP3, SPAG7, ANKLE2, EEF1D, SIVA1, ZC3HAV1, NSUN6, TCF25, PPP1R7, MSN, PSEN1, PSMA1, CRTAP, NCOA7, ACTB, CALHM6, GIGYF1, RASSF3, RTL8C, METTL26, RSRP1, XRCC6, YTHDC1, NDUFS3, CAPZA1, BCL6, MYCBP2, LRRFIP2, PKN2, SERPINB1, TSC22D4, KLF6, CHCHD2, GABARAP, COMMD6, MAFB, AKR1B1, MANF, TMED9, INSR, HNRNPU, KIN, TLE3, MIF, SLC66A2, PCBP2, MYO9B, SELENOH, GLTP, DIAPH2, RNF19A, PARP9, GSR, LGALS9, GRB2, HSP90AA1, EP300, NAP1L1, MKKS, TRIR, TRAPPC6A, FMC1, PPP4R2, PAXBP1, BRI3, LSM3, CYP27A1, TMED5, ACTN4, ZBTB7A, DAD1, TMPO, SMCO4, TACC3, RAB5IF, TMSB4X, FOXN3, HINT1, TCF7L2, SELENOS, EIF3L, S100A10, CD44, PRRC2C, MICOS13, RNASEH2C, SRSF9, CLK1, HLA-DQB1, CAMK1, GBP1, AKAP13, NOSIP, RUNX1, ACBD3, TSPAN32, RELT, PMPCB, EIF3E, JAK2, BRK1, PMF1, IRF7, STARD7, GPX1, ARHGAP15, TXNIP, DDX21, EAF1, CSTA, ATF3, TSPAN3, RGS2, AUP1, RC3H1, RRBP1, UQCRH, RRAS, CALM1, BACH1, MYADM, NHP2, ATXN7L3B, CD99, RNF167, TBCC, AIF1, BTG2, KMT2C, AHR, STAT3, FBL, RAP1GAP2, CHURC1, PHF11, NRDC, SRGAP2, CSGALNACT2, TLK1, TIMP2, NECAP2, TOB1, THEMIS2, ATP5F1E, NUDT22, BAG4, YME1L1, MMP24OS, SNW1, STX8, MAP4, COX5B, TOR1AIP2, OSM, COX6A1, SELENOK, CLINT1, SRSF2, UVRAG, SKIC8, NDUFV1, RIT1, NAAA, SLIRP, UQCR11, STMP1, ZFHX3, DHX29, TMEM176A, HNRNPD, B2M, SET, SUB1, NAGA, CLEC4A, AP1S2, ATP5PO, WASF2, ARID2, EHBP1L1, AMD1, KLF2, KIF5B, MYL12A, USP25, BLVRA, DMAC1, DHPS, CARHSP1, SRSF5, RNASE1, SNRPE, MBP, PSMB3, CHD8, CCNL1, SLC25A24, HSPA5, LDHB, CHCHD10, GSDMD, CRCP, HP, MT1X, SLCO3A1, DPYD, COX7C, C19orf53, BOD1L1, POLR2G, ID1, CLIP1, CD3D, KARS1, ANKRD11, CARD16, TRMT112, HNRNPH2, NHERF1, IMPDH2, TUT4, COX7A2L, GZMA, DCP2, PSMB8, FCGRT, PIP4P1, NSD1, IFI44L, SCNM1, UBA52, NRGN, CENPX, ZYX, NDUFS6, COX7A2, LSM6, NCOA1, EVI2B, VCAN, PSMD4, NFKBIA, BCKDK, COPE, CLU, TBC1D10C, ARL6IP4, USP3, SSBP1, PPIA, FBXW11, CNOT2, SNRPB, ZNF90, GNG5, CASP1, TOP1, REX1BD, ETV6, SLTM, EVL, MAT2B, ZNF106, BABAM2, MIDN, COXFA4, MCL1, UQCRHL, CXCR4, ANKRD13D, LILRB1, POU2F2, PGP, PMVK, NADK, SLC25A13, CXCL8, CORO1B, SEC14L1, FCHSD2, JUN, HDHD5, PPP1R15A, ADAM9, SEM1, RTF2, UBXN2A, ZFP36L1, UBB, SF1, HIPK1, DDX3X, FOS, RAB3GAP1, CD74, WASHC1, HLA-DRB1, ATP5MK, PSME1, UXT, DOCK5, USP15, CPVL, RAB4B, TSTD1, CGGBP1, RNASET2, RPSA, COX19, H1-0, GRK3, CCNK, SUMO3, CD93, ARL4A, APRT, TRA2A, HNRNPF, YPEL2, ARID1B, ANPEP, LGALS2, TIMM13, ST8SIA4, DEK, NCOR2, NPM1, MKRN1, ATP5F1B, SPCS3, TUBA1C, CIB1, TGFB1, FCGR1A, MCRIP1, JAML, ZRANB2, SMCHD1, FCGR3A, PSMA4, VSIR, SDHAF1, RAB21, SAP25, AP3B1, FNBP4, PHB1, SPG21, IGFBP7, UFD1, LRRC75A, YBX3, UBR2, GAPDH, FTL, RETN, UBN1, HLA-C, ABI3, YWHAZ, MS4A4A, SP110, EVA1B, HEBP2, ALDH2, HCST, ATP10D, RNASEK, SNX6, NSMCE1, STAB1, FAM107B, NDUFS7, SLC7A7, MDM2, IDH3G, SMIM26, LTBR, TMOD3, IFNGR1, ATP6V0A1, AFF4, MNDA, MT2A, TMEM167A, PJA2, TUBGCP2, UBXN1, FAAP20, PDLIM2, DNM1L, MBD2, IGBP1, GIMAP4, CDK5RAP3, PSMB9, ARL8A, PPT1, GLS, ARHGAP26, TENT5A, SPATS2L, SOS2, COP1, AAMP, DDX39B, DDX60L, DBNL, MCTP1, IFRD1, DRC8, EMILIN2, PIGS, GSK3B, MRPL55, IER2, ADISSP, UBE2V1, UBL5, QKI, RIOK3, GPR183, BRD9, KRAS, MED29, TNRC6B, AGFG1, YWHAE, SQOR, CTDNEP1, GABARAPL1, GSN, MAP1LC3B, JUNB, GABPB1, COMMD3, PARK7, NFKB1, CEMIP2, SELENOF, NUP214, RSL24D1, SPAG9, PSAP, TAOK3, AIMP1, TPM3, ZMYM4, PRP4K, PAFAH1B1, ARL6IP1, PIP4P2, MX1, CYBC1, OTULIN, TMEM147, HIF1A, CDC42EP3, ITGAX, NPTN, ETS2, ATP5PB, JOSD1, ZC3H15, PFDN4, APOBEC3C, SF3B6, CKLF, INTS11, TMEM11, MYL12B, RAN, TZMP1, SARAF, CD9, STRN3, POLR2I, HLA-DPB1, ATP5F1A, TNFAIP3, TRIM22, RBM3, QPCT, MARCKS, PFN1, IQGAP1, PRMT1, JARID2, HOMER3, LIMS1, TYMP, ABT1, R3HDM2, CDC42, LMO2, NDUFB4, MRPL20, ELOB, ARLN, SYF2, RNASE6, IRF9, DUSP23, ZNHIT3, IGSF6, YPEL3, BSG, UBXN4, MYDGF, RFLNB, ETF1, HNRNPL, PHPT1, NCOA4, METRNL, HNRNPH1, APH1A, HDIP1, IAH1, OST4, NDE1, LSP1, RAB8B, VTI1A, ANAPC16, HLA-DQA2, SENP5, VPS4B, EEF2, ADAM17, SAR1B, OGA, SLC25A37, BBLN, TMED2, SCPEP1, H2AJ, CD86, ATP5MG, PPHLN1, DNAJA1, EIF3F, LYST, NDUFA9, LSM12, ANKRD28, SDCBP, ATP5MC2, XAF1, HNMT, AGTPBP1, BTG1, TCHP, GTF2H5, EHMT1, PSMB7, FRY, ATP5MF, KANSL1, C1QBP, SNRPG, MTLN, LY6E, TOMM7, NDUFB9, NKG7, HNRNPC, KMT5A, CD46, MGST3, SP100, HSD17B11, OAZ2, CDV3, GPCPD1, DDX6, TMEM160, TYROBP, ATP5F1D, SF3B5, VNN2, YWHAB, RIPOR2, ATP5F1C, BCL11A, PTPN12, SFPQ, RBX1, ATP5ME, BUD23, SECTM1, APBB1IP, CSNK1A1, DPEP2, UBAP1, PPP2R2D, TIMM8B, RASGEF1B, CMTM3, EIF3I, NDUFB7, HPF1, CLPTM1L, GPBAR1, HLA-A, MDM4, KCTD12, LTA4H, HLA-F, MIDEAS, LRP1, VIM, TOX4, HLA-B, NFIL3, TRPS1, HNRNPA0, GRK2, IST1, TLE4, KDM6B, SMAP2, VPS51, RAB11FIP1, MXD1, KTN1, C14orf119, ATP5MJ, BZW1, YPEL5, ETNK1, MED28, MTDH, PLEKHO1, FAU, NDUFS8, UBAC1, PITPNA, HLA-DMA, MECP2, MGAT1, DNAJC21, HLA-DQA1, ITGB1, UBE2R2, ROCK1, SUZ12, DDX5, IFITM2, ERP44, PPP1R10, HAPSTR1, P2RX4, ANXA6, N4BP2L2, CTBP1, CCL5, UQCRB, IL10RB, WASHC3, ARHGDIB, BRD4, PAN3, ASAP1, NIPSNAP2, U2SURP, EEF1A1, PER1, HERC2, IL32, CYP1B1, FAM76B, VASP, GNAI2, ZFC3H1, MAP3K8, CTDSP1, EIF3D, PPP1CB, TUBB4B, FNTA, PRKAG2, BLTP1, BRD1, BRD7, SERTAD1, TRAF3IP3, EDF1, RAB31, RNF213, MCEMP1, CBL, ZMAT2, HNRNPA1, CTSZ, BID, LAMTOR4, DUSP1, DNAJC15, FNIP1, FGR, RNASE2, TET2, OASL, ICAM2, SS18L2, TRADD, PNPLA8, SPECC1, WTAP, CTNNB1, EZH1, SPTSSA, RAB1B, KLF9, ATRAID, DHX8, NDUFB1, PTPRE, SSR2, ZFX, DPM1, MPEG1, NLRP3, TIPE2, EFHD2, TENT2, JTB, CLN3, HNRNPAB, FCN1, CSNK1G2, PPP1CA, MAPKAPK3, CHD1, LEPROT, WASHC4, SAP30, EIF3G, PLAAT4, RANBP1, PLSCR1, EIF3M, B4GALT1, HLA-DPA1, HLA-DRA, ADA2, LPAR6, CCT8, KLRB1, S100A4, G0S2, EIF4B, SLC6A6, SNX2, OTUD1, TCEA1, DDX24, PIK3R1, TIMP1, SERPINA1, IRF8, NRIP1, PTCH2, GADD45B, CNBP, IRF1, NUDT16, LAPTM5, LSM8, MRPL24, CST3, NDUFS5, POLR2J, ESD, LCOR, ARL5A, RFX2, CEBPB, USP12, TRIP12, EIF3H, TMEM107, SAMHD1, HDGF, REL, EIF3J, PTPN1, KDM2A, PPP3CA, BAZ2B, TPT1, CFLAR, ACIN1, CRYBG1, NSA2, ERICH1, UTP11, PRDM2, SUGP2, TMEM144, SLC31A2, EZR, APOBEC3A, SSR4, ATP5MC1, GNAS, MBNL1, COX6C, TMEM256, CD48, ARHGAP45, ZEB2, RBP7, PSMA7, CD14, GNLY, TAF15, APPL1, ZC3H7A, POLR2L, RBM33, MESD, SIGLEC1, IFI27, MCRIP2, ICAM3, PHF21A, CTSC, UBE2M, NAMPT, ZDHHC20, SHTN1, SNU13, ERGIC3, HCK, TPP1, ZBTB43, CDK13, RBM23, EIF5A, FTH1, AP5B1, EIF2AK4, JUND, ANXA1, MEGF9, KLF13, BLTP2, JDP2, PLBD1, TRIM8, SH3GLB1, SRSF7, ARHGAP9, NECAP1, HSD17B10, CD52, FOLR3, CITED2, TRMT6, CTSB, ELK3, COX7B, CLEC7A, N4BP1, LAT2, KIF13A, NHSL2, LSM4, PTPRA, FBXO34, RAB11A, MRPS21, CDKN2D, PAXX, PSMA2, SLC25A3, CSF3R, RPA3, MS4A7, NDUFAF8, SDHC, HLA-DMB, RNF144B, SELENOT, SH3KBP1, HSPA8, VAV3, MT1F, KIF13B

Column: mmc4.xlsx-Table_3_1_DEG_COVID_vs_Healthy-NK_cells_Differentially_expressed_genes_between_healthy_and_COVID-19_patients
Genes (1290): PTBP3, LAPTM5, PTPRA, RBX1, CREBZF, UQCRC2, ARID1B, TMEM147, STK24, TMEM59, EPC1, OTULIN, DNAJA2, GBP5, ARAP2, SF3B5, CEBPG, RAB8B, ZEB2, PPP1R14B, S100A8, TUT4, ELOC, DUT, UBE2N, CSNK1A1, TRAF3IP3, COX6C, ACIN1, PSMB3, CHST12, C1GALT1, RC3H1, RBM39, TRPM7, OASL, COX4I1, CEBPB, MDM4, C1orf162, TKT, B4GALT1, DUSP5, POLR2A, CD3G, ZDHHC2, PNRC1, GIMAP6, PTAR1, UTP23, UBE2M, NOSIP, YES1, YBEY, IFI16, RBM17, OPTN, KAT6B, DNMT1, PSMA1, OAZ1, ZBTB38, VTI1B, BABAM2, AKT3, CTSA, PABPC1, THEMIS2, SPAG9, GNPTAB, NCOA1, FAM76B, KMT2A, EXOSC6, RASA3, SETD2, CGGBP1, CLN3, METTL9, MBP, CTSD, PPIB, THRAP3, RNASEK, GNAI2, COPS9, SMG1, MXD4, FERMT3, STAU1, C8orf33, PSMA2, DDX60L, PAXX, TMSB10, USP7, ITGB1, ERG28, TLN1, TMPO, RFC1, F2R, ATP5ME, PLIN2, MT2A, ERLEC1, ATP5F1D, C12orf75, TPST2, TPT1, ITGAX, HNRNPA1, TBX21, ATP5MC1, COX6B1, CFAP97, UTRN, ITCH, MDFIC, TNFAIP3, ZNF451, DCP2, KIN, UBE2H, BRD1, PEG10, MBNL1, PCGF5, AUP1, ZNF644, PNPLA8, CSNK1G3, ANKRD11, TCEA1, HBP1, ZFX, LMO4, ME2, HNRNPAB, ATP5PB, CA5B, GNAS, STN1, TMBIM6, ZNF326, EIF3I, VPS13C, SH3KBP1, RAP1GAP2, LNPEP, SERBP1, HAUS3, PFDN5, SEL1L, CDK13, CYTH1, CLPTM1L, TNFSF12, SLC38A1, HLA-B, GRIPAP1, PURA, SRSF8, TMEM170A, MMP24OS, TPM4, PDS5B, CCDC25, ID2, PPP4R3A, PLCL2, TXNIP, SIVA1, SPCS3, PAFAH1B1, CASP8, MTSS1, DDX21, OXLD1, ERO1A, UBE2R2, KDM2A, TM9SF3, TUT7, GLRX5, TRMT112, PRKCH, NAP1L4, DTX3L, SRSF11, EVI2A, LAP3, CLEC2B, R3HDM2, PHPT1, DDX6, BCAP29, AP3B1, POLR2L, CHORDC1, DYNC1LI1, NAXE, ATP5MG, S100A11, CD3E, PNISR, TBCC, RAB14, ZMYND11, ASCC3, USP24, CTSW, MAP4, HEXD, SURF4, RAP2C, SSBP1, CLK1, NUCKS1, MRPL47, MAF1, RAP1B, ATXN1, IRF7, RACK1, PDE4D, TKTL1, YY1, FAM107B, GRB2, MRPL14, TMX4, VASP, NUP50, TERF2IP, CCNL1, PSMD12, OSTF1, ZC3HAV1, CCND2, CXCR4, GBP1, TMED5, ITGB2, TRAPPC10, CTNNB1, MAFF, AP2S1, PDCD10, LCP1, MRPL54, PYHIN1, NSMCE1, COX7B, PACS1, VEZF1, RGPD5, HSPD1, APBB1IP, ZBTB1, SEC62, YPEL5, METRNL, PHF3, LSP1, ABHD17A, SEC14L1, ERICH1, PSTPIP1, NDUFB11, CISD3, COX7C, IGFBP7, NFKBIA, IRF1, ARGLU1, CAPZA1, SKAP1, CTBP1, IDH2, PAN3, PPP6R3, EPS15, SLTM, XBP1, SMARCA5, FOXN3, SH2D2A, DRAP1, SENP6, EHMT1, CDK17, UBALD2, KCMF1, MAT2B, PTPN11, POLR2B, EIF2S3, GOLIM4, BCL2, SUZ12, PTEN, CPT1A, KAT7, MXRA7, TAF7, TBL1XR1, DERL2, PPP2R5C, DNAJB1, KPNA4, WASHC3, SF1, HNRNPL, PRDX1, IQGAP1, NBEAL1, EEF1A1, UBE2S, PITPNC1, COX5B, C19orf12, VIM, LAMTOR2, MIF, DYNLT1, HSP90AB1, FYB1, RESF1, CYRIB, NBDY, ARL6IP5, TRAPPC2, HNRNPH2, FCER1G, IFI44, PIBF1, ATP5PO, TSR3, DUS1L, TSPAN2, GZMB, TSR2, RRP36, PPP2R2D, LSM12, RTF2, CCDC12, PSIP1, YTHDC1, NFKB1, FAM89B, ICE1, MRPL55, CAPNS1, LYST, GPCPD1, NSA2, CYLD, HEBP2, TMSB4X, APOL2, ZNF331, SRRM2, URI1, SFXN1, CD99, ATP5IF1, AREG, H3-3A, DUSP1, CD69, UCP2, SENP7, RAB27B, ETNK1, ALOX5AP, COPE, MAP2K2, ATP5PD, EIF3G, SELENOH, BHLHE40, ITGA4, IST1, YRDC, PCBP2, SLCO3A1, ICAM3, FOS, SERPINB1, UQCRH, CLIC1, APBA2, RSRP1, RTRAF, DGCR6L, HNRNPU, SSR4, PA2G4, LMAN1, FYN, STX8, RBM38, NDUFS5, ARID2, ACTN4, CCSER2, TULP4, STK17B, IER2, RNF213, RASSF3, MYO1G, MALT1, NSMCE3, EIF4G3, TUBA1A, DIAPH2, HSBP1, CIRBP, UBE2E3, PSMA7, NSF, RPSA, RBM3, IDH3B, ZFP36L2, RBMS1, CD8A, DPM1, ATP5F1E, C16orf54, SRRM1, SOD1, ENO1, ST8SIA4, H1-3, DNAJC3, NDUFA2, CNOT4, TMOD3, ACBD3, C12orf57, H1-4, ZNHIT1, PTPN22, SYNE2, CD52, FGR, UQCRB, PRPF6, SRSF5, CDC42SE1, CD38, CST3, SELENOK, RAC1, SYNRG, CLDND1, LBH, TNKS2, PAXBP1, NGLY1, STIM2, NUFIP2, IQGAP2, KARS1, YME1L1, PRKAG2, GPR65, HSD17B10, METTL26, APPL1, CDC42SE2, TMED2, COXFA4, EML4, GABARAPL1, TMC8, TRA2A, MED4, RAPGEF1, SPPL2A, ANKRD49, SAR1A, STK39, KHDRBS1, GGA1, CEBPD, TRIP12, KLF6, SMIM29, LFNG, HMGN2, JUN, SPCS2, PPP1CA, HOOK3, INO80D, AEBP2, SENP5, TSPYL2, PPM1G, ARHGAP45, ABI3, ECHDC2, SLC20A1, FAM111A, CEBPZ, SAT1, VPS4A, S100A6, ZMYM5, SUB1, DBF4, PPIA, UBL5, EPB41, COX14, IFIT3, GIMAP4, NOP56, NDUFS6, IL16, CALM2, MYOM2, RGS19, ALDOA, SSBP3, PPP1R15A, CMC1, EIF5A, BMAL1, MOB1A, ZFC3H1, C6orf62, SP100, LAG3, VDAC1, PNRC2, AIF1, HLA-DRB5, EIF3J, USF2, TNRC6B, EXOC4, PHF11, CHD1, JAK3, SYTL3, TXNL4A, ARL8A, PIM3, AKIRIN1, MIGA1, TNFRSF18, HSP90AA1, IMP3, SBDS, THAP12, SMNDC1, BIN1, PARP9, C1orf56, N4BP1, KIR3DL2, CDC42, GET3, IFI6, KLRC2, CD74, LPGAT1, HELZ, PSAP, SRSF7, PRDM2, VPS26A, BAX, EDF1, ANKRD44, HERPUD2, LRRC75A, SEC22B, VPS4B, OGT, MAP1LC3B, BOD1L1, REEP5, LYRM2, ABT1, CD81, UBC, PLAC8, MYADM, STAG2, GOSR1, PTGES3, ARL4A, MTPN, GSPT1, PDAP1, PFN1, HBS1L, RAB5IF, RNF169, MYO9B, EIF3E, POLR1F, TRAPPC6A, ARFGEF1, SLF2, PREX1, RALY, ZC3H12A, RAB22A, ANKRD13D, TAF10, GEMIN7, HBA1, HSPA5, AP1G1, NECAP1, MCRIP1, RER1, SEC31A, ZNRF2, RPA3, ACTB, FKBP5, SLA, UIMC1, U2SURP, RGS9, RRP15, LAMTOR5, NHSL2, DENR, STAT2, RAMAC, XRCC6, ARL6IP1, CYBA, ARPC4, RO60, USP28, FGFR1OP2, RAD23B, NDUFA13, NIPSNAP2, TBC1D10C, RAP1GDS1, CORO1A, RGS10, DOCK11, SPOCK2, NDUFB3, CCDC92, LBR, TSC22D3, MCUB, IL2RB, ZBTB7A, SLC39A10, GSK3B, GADD45GIP1, TENT5C, ERBIN, PTP4A2, CCDC88C, LTB, NDUFS4, PRDM1, EFHD2, INTS11, PRR5, KLF2, IFNG, SH3BP1, GPX1, SELENOT, ATP5MJ, MNDA, NOP53, COMMD2, SYAP1, NSD3, UQCRQ, RFLNB, RIT1, HPF1, SRSF10, OST4, SLC2A4RG, PRP4K, ATP5MC3, IKZF1, PKN2, TMED9, SMIM26, CTCF, TYMP, ERGIC2, SERTAD1, SERPINB9, ANKLE2, ISG20, SRSF2, KDELR1, HLA-C, GLTP, BIN2, TPM3, SLAIN2, STK38, MAZ, STMP1, HP1BP3, TMEM160, INO80, UNC13D, SNRPE, PRR13, COQ10B, PQBP1, UBR2, VPS51, CAST, GATAD2A, SMAP2, PYCARD, CFL1, SLIRP, CCNK, DDX39B, FBXO6, CTDNEP1, HIF1A, SP140L, CUL5, TGFBR1, NDUFB9, STK17A, UBXN4, TACC1, KLHDC3, MYL6, ENPP4, GADD45B, IFITM1, APOBEC3C, DDX52, HINT1, REL, ILF3, SETD3, PPP1R10, CSNK2A2, CLINT1, REX1BD, ORMDL2, NUCLEOLIN, FTH1, CITED2, ATF7IP, DNAJB14, SLC5A3, PITPNB, FBXO21, ZNF90, NDUFAF8, IAH1, MECP2, SLC38A2, TOB1, UQCR10, MATK, SUN2, ATP5MC2, SF3B6, BTG3, REXO4, ASXL1, PPP4R2, EPSTI1, H1-10, PAK2, TIPIN, TMEM256, GLS, TMED4, SRP19, THUMPD1, ATP5F1C, BRD4, RASSF1, COMMD6, BROX, ZC3H15, CKLF, ACAP2, CHD3, EEF1D, SH2D1A, SELENOF, BTG2, MX2, TIMP1, MIA2, DMAC1, TMEM263, RNMT, IKZF3, UBE2D2, G2E3, CTSC, MIER1, TUBGCP2, LEPROTL1, ADNP, TRIR, SUMF2, FOXJ3, RPLP2, GABPB1, BUD23, SPN, MCPH1, CCNY, KANSL1, TARS1, MANF, SUPT4H1, HLA-DRA, PLEK, NDUFB7, FLNA, IFI44L, G3BP2, UBXN1, NIN, STK26, HLA-A, CSTB, GLIPR2, PCSK7, ANXA2, HNRNPDL, GNA13, IRAK4, ATP5PF, TALDO1, PRKCB, EIF3F, TLK1, ARHGDIB, PPP1CB, PSMD8, PJA2, UBB, CHCHD2, RPLP0, TIMM8B, MYO1F, RETREG2, ARIH2, IL32, VEGFB, KIF2A, YWHAE, CNBP, DNM1L, NPC2, SDAD1, CNOT1, S100A12, SMAP1, EEF1B2, TSPO, RNASET2, PFDN1, ATXN7L3B, MRFAP1L1, SH2D1B, PTPN1, UXT, SRSF9, PIP4K2A, TMBIM1, MAN1A2, CD46, HBA2, GSTO1, ATP5MK, JPT1, BPTF, TIMM13, CYBC1, IDH3G, LPP, USP33, ZDHHC20, ARCN1, CRCP, PDIA6, EIF3D, UQCR11, CNOT9, EIF4A1, CMIP, HIPK1, DYNLL1, CDC42EP3, UBA52, HIKESHI, PTPRC, RGS2, MAP4K5, ANAPC11, CPQ, FOSB, ATF4, HMGN1, TMEM50A, RPAP2, UBE2V1, SSBP4, FBL, KMT2E, LAMTOR4, DNAJB11, SQSTM1, RAB21, GNL3, NDUFB1, GRK2, SRGN, DCTD, OFD1, CDV3, POLR2J, HDIP1, NDUFA9, EIF1AY, NDUFS7, PPP2R2A, BCL7C, GZMA, HNRNPC, ZNF292, AGTPBP1, NCOA7, TGOLN2, PARP8, SMCHD1, FCMR, RAB1B, SAMSN1, PPP4R3B, ENSA, SAMD3, GSDMD, RNF19A, TGFB1, IFRD1, ELOB, SMIM10L1, OAS1, HCST, TCHP, HIPK3, CD3D, GPR174, IRF9, RIOK3, PABPN1, ARPC5L, TZMP1, LLGL2, ATP5F1A, MRPS6, EIF3M, UBN1, CSTA, CEP95, KLRC3, HDGF, VTI1A, IGBP1, CDC50A, PCMTD1, MAPK1IP1L, OGA, ATP5MF, CHD9, KLRB1, EVL, EEF2, TOMM7, FBXW7, CDK5RAP3, TSC22D4, TRA2B, RANBP1, NFIL3, DDX3X, MCL1, USP34, SOCS1, KLRF1, BLTP1, GIGYF1, PFDN4, BRK1, RHOA, KLF13, RBM33, XCL2, CREBRF, PPP3CA, PLSCR1, MKRN1, TCF25, CTSS, KIFAP3, CSK, SYNE1, KMT2C, HUS1, USP47, TYROBP, LYZ, YJU2B, CD63, FCN1, BUB3, EIF3H, LUC7L3, DDX24, ABCF1, FXR1, BUD31, FAM133B, ATF6B, SLC25A36, JTB, LSM3, LAIR2, RASA2, SUDS3, MRPL33, ZRANB2, CSNK2A1, RNFT1, APOL6, TOR1AIP2, TENT2, SYTL1, LAIR1, USP14, DNAJA1, PRDX5, BRD7, POLR2G, AFF4, RAP2A, MDM2, NFKBIZ, LCOR, USP15, ZMAT2, PRKACB, ATP6V1E1, TUBA1B, RBBP6, ZC3H7A, PPP1R15B, SP110, ADAM17, PRKDC, OXA1L, SPAG7, SH3GLB1, CNOT2, HNRNPD, N4BP2L2, DOCK8, OSTM1, LMAN2, WDR43, EVI2B, LST1, RBM6, SNW1, SETD5, TSPAN32, PHACTR2, XRN2, SET, TLE4, PPP2R1A, HNRNPA1L2, ETS1, EHD1, PMAIP1, NRDC, SELENOS, CARD19, PSMA4, EIF2AK2, POLR2J3, SECISBP2, RBM8A, JAKMIP2, TRIM44, CCNH, YPEL3, CCDC174, XRN1, COTL1, UBAC1, QKI, WTAP, RNF216, YWHAB, APLP2, MEX3C, SELENOW, DDX27, WASF2, ACAA2, ATP5F1B, NUB1, SNX6, FOXP1, SAMHD1, UFD1, BRAF, HNRNPA0, TRABD, PTGDS, PPID, RBM48, CDK5RAP2, TPI1, CFDP1, MCTP2, LRRFIP1, ATP6V0B, NPTN, NISCH, APRT, SLFN12L, ATXN2L, TRIM22, DDX5, RIPOR2, GPATCH11, RUNX3, ARLN, USP12, ERGIC3, COX6A1, DGKZ, EIF4A2, CENPX, KLF3, TGFBR2, KRAS, DHX36, BZW1, WHAMM, JOSD1, HLA-DPA1, DYNLT3, PRXL2C, C1orf174, PPP2R5A, GPBP1, MYCBP2, ARL5A, LRCH4, S1PR5, DEK, MVP, BDP1, SNRPB, XCL1, WASHC1, KTN1, MTF2, SPTAN1, JAZF1, FOXN2, BCL10, KDM4C, NACA2, PET100, MTRF1L, IMPA1, MTREX, LGALS1, EIF3L, S1PR4, STAT3, ORAI1, ALYREF, S100A9, CCL3, AKT1, WAC, ZNF652, HERC2, TLE5, BST2, GZMK, JUND, STAT1, CD160, STRN3, PSMB7, PPP2R2B, TNFRSF1A, CCDC82, CHMP1B, MESD, CSNK1G2, ARL4C, MX1, YWHAZ, DAZAP1, ETF1, CALM1, CUL3, VSIR, SAMD9, RAB5C, OS9, XAF1, RPLP1, HMGB2, CBX3, CHMP4A, CDC73, SLC15A4, CHD4, ANP32E, PTPRJ, TBC1D22A, MTLN, PPHLN1, TUBA4A, SELPLG, SFPQ, CEMIP2, HERC5, CALHM6, ARHGAP10, ANXA1, HNRNPH1, ZNF106, BAG5, PDIA3, SRSF4, VAV3, TIAL1, COX7A2, FBXW11, RNF181, GMFG, FRYL, MYBL1, RAB4B, GPRIN3, SRP72, DNAJC21, PARP15, NDUFB6, UBE2L6, MBD2, PSMD1, PLEKHA3, PGP, SKIC8, NKAP, CD7, SEM1, TRAPPC1, AMD1, FTL
